Paper: PMC10070732
Source: Rummagene, which extracts columns of genes from supplementary tables. Genes are given as human symbols even where the study used another organism, and not in the table's order.

Column: Table1.DOCX-0-AAAS
Caption: Click here for additional data file
Genes (248): DYNC2H1, ALDOA, COL10A1, AVPR2, BMP1, BBS4, COX14, DHCR24, CDKN1C, ABCC8, CRIPT, DPYS, ASAH1, COMT, ARHGAP26, COA8, ABCG8, ASXL1, CLCN5, CYB5R3, COL9A3, CTCF, CDT1, CA8, ADAMTS17, B3GLCT, DHCR7, CERS3, ADAMTS2, ABCA12, CEP63, CYP2R1, ASCL1, ARSL, ALX4, ADNP, CCBE1, BMP2, EDNRB, CTDP1, CHD7, CEP164, BBIP1, DCHS1, ARL6, CHST3, CHST14, ADSL, ANKRD11, CDSN, AGA, ECE1, BRCA2, COL1A2, COMP, CCDC28B, ADRB2, BCS1L, CBL, ALOXE3, BBS10, DLX5, ANTXR1, DNAJC3, DPYD, AP4S1, ATP6V1B1, KNL1, CYP11B2, ABCB11, ABCD4, DGUOK, BMP15, CDC6, ATRIP, BBS9, BUB1, DDHD2, CASR, EDN3, COL9A2, ASL, BRCA1, DLL3, DYNC1H1, COLEC11, COL1A1, ABHD5, CEP135, DDR2, ARVCF, DUOX2, COL5A1, COL2A1, CKAP2L, ATP8A2, CTC1, CD96, BTK, BCOR, ABCG5, COL3A1, CYP27B1, CHRND, AASS, AP4E1, CUL4B, COL6A2, B3GALT6, CDAN1, CTNNB1, BUB1B, CTSA, CRTAP, AMER1, ACTB, BBS1, ABCB4, CCDC8, DHODH, BBS12, CLP1, CDIN1, CHSY1, ATP7A, DCX, COX15, CPLANE1, ACP5, ECEL1, CLMP, ALX3, CYP19A1, CHRNB1, ATPAF2, CASK, CASP8, ALMS1, ALG1, COX10, ACAN, CTLA4, BUB3, BMPR1A, CENPE, CEP290, BMPR1B, ATRX, ARID1A, ALDH18A1, CHRNA1, AGK, AP1S1, DUOXA2, CREBBP, ATM, CPAP, COL27A1, CYP21A2, C12orf57, AMPD2, DYM, CYP4F22, B3GAT3, CC2D2A, AGRP, COX20, DSG1, BBS5, DDX11, DNAJC19, DST, AUTS2, DNASE1, ARX, ATP8B1, BRIP1, CLCN7, CLPP, ACTG1, BRAF, ATR, ABCB7, CFC1, CDH3, ATP6V0A4, ATP6V0A2, DKC1, DOLK, DNMT3B, ANK1, ARSB, CLCNKB, COL5A2, AUH, COL9A1, CUL7, CNGB3, CTNS, COL11A2, ARID1B, AQP2, DMXL2, CNTNAP2, ALPL, AKT1, AP4B1, AGL, AGPS, CTSK, AFF2, CDK5RAP2, DPP6, DOK7, COL11A1, ATP5F1A, ALOX12B, BDNF, COG1, BRF1, COL7A1, ASPM, CYP11B1, CAV1, ARG1, BANF1, ALDH3A2, ABCB6, CEP152, CA2, BBS2, EBP, B4GALT7, BMPER, BRCC3, AARS1, ADAMTSL2, ADAMTS10, COX7B, DNA2, CANT1, ACACA, CHRNG, COX6B1, CEP57, CHCHD10, BLM, BBS7

Column: Table1.DOCX-0-EFNB1
Caption: Click here for additional data file
Genes (248): ERCC5, GLE1, FGD1, BPNT2, L1CAM, ESCO2, KMT2D, LRP5, LEPR, IL2RG, IFITM5, FANCG, GBA1, FGFR2, P3H1, HNF1B, INPPL1, INSR, LIFR, HES7, ERCC4, MAGEL2, GJB4, GAN, GNPTAB, LARS2, FOXRED1, GFM1, G6PC1, GTF2H5, IGHMBP2, IFT43, GATA6, LMBRD1, IFT80, GLIS3, FGF17, FGF10, HDAC6, EPG5, HLA-DQB1, MCM9, FANCD2, FUCA1, GDNF, FANCC, EMG1, FLVCR2, FLNA, MARS2, FBXL4, KRT14, GMPPA, IDUA, ERCC1, FANCA, GLA, FSHR, HDAC8, GTPBP3, LZTFL1, LIPN, IARS2, GRM1, FCGR2B, GK, KCNJ2, ERCC3, KIF11, MBD5, IGF1R, KCNJ11, FANCL, FKBP10, FARS2, LAMTOR2, LMNA, GJB3, IQCB1, KIF22, MC4R, HYAL1, KMT2A, KDM5C, KIFBP, IFIH1, GATA4, HPRT1, FAR1, GJB6, EHHADH, EVC, MATN3, EPB42, KISS1R, G6PD, FAT4, GRHL2, NEXMIF, WASHC5, KIF7, GYS2, FASTKD2, GATA1, GNRH1, LTBP2, GPR143, GUSB, LHX4, FAM111A, LEMD3, IGF2, GCK, IKBKG, EXT2, HARS2, KCNJ10, MBTPS2, GHSR, GH1, GSC, FANCI, IGF1, KAT6B, CCNQ, ELAC2, LRBA, GP1BB, GORAB, HMGA2, GHR, IFT140, MAP2K1, GLI2, GHRHR, GDF6, HDAC4, FGF8, IDH1, LHX3, INS, FANCE, GNPTG, LARP7, KRT5, GUCY2D, MASP1, GALNS, IGBP1, GNAS, ELP1, KCNJ1, HMOX1, LIAS, JAGN1, LMX1B, MAP2K2, EHMT1, ERCC2, KDM6A, KLF1, HRAS, GNPAT, FAM111B, ERBB2, ELN, WASHC4, EIF4A3, KLLN, HESX1, KIF1A, HOXD13, HCCS, G6PC3, IL21, FERMT1, ERCC6, HERC2, EPHX1, FIG4, MAF, LINS1, EIF2AK3, MAN2B1, GDF5, FBN1, HFE, HIRA, EP300, HMGB3, FTCD, GPD1, HADH, EXOSC3, EPCAM, INVS, FANCF, IFT27, GLB1, IYD, FANCB, LTBP3, HSPG2, KRAS, EYA1, FAM20C, IFT172, ERCC8, KIF2A, IBA57, ENPP1, HYLS1, MALT1, FGFR3, GJB2, HSD17B4, HCFC1, HNF4A, IFT122, EFTUD2, EVC2, GLYCTK, KIT, LFNG, EXT1, MCM4, FGF23, FOXE1, JAG1, IHH, FLNB, HSD11B2, GNA11, GJA1, KANSL1, FGFR1, LARGE1, KIF5C, GLI3, FANCM, ELOVL4, GDF1, LBR, FTO, LMBR1, GPC6, IDS, GRIA3

Column: Table1.DOCX-0-MCPH1
Caption: Click here for additional data file
Genes (239): PEX16, PEX2, PYGL, NOP10, PEX3, RAPSN, RAD21, NDUFA9, NDUFA10, PLEKHM1, NUBPL, PEX1, NDST1, MMP2, MMP14, PIGO, NDUFS2, MT-CYB, RBM28, NDUFV1, NSD1, MVK, PCNA, MTR, PTPN11, PET100, NOTCH3, PLK4, NR3C2, PNPLA6, MEF2C, RAB18, NBAS, MPV17, PALB2, PGAP3, MCTP2, NDUFS4, POLG, RNASEH2A, PTEN, PEX13, NDUFS7, RECQL4, NR0B2, MYH7, PCNT, PRKAR1A, NDUFA1, PHKG2, NSUN2, NLRC4, NAA10, PEX26, PNPLA2, PTDSS1, PCYT1A, ORC1, PUF60, POLR3B, NR1I3, PEX12, PPOX, PMM2, MT-ND6, RFX6, MMP13, MPLKIP, MT-CO2, RAD51C, MT-ND5, PEX10, RAD50, PTPN22, PDE8B, MRPS22, PAPSS2, PHC1, NRTN, PPARG, PIK3R1, MYH3, PORCN, PYCR1, NPHP3, NKX2-5, PAX2, NDUFA12, NOTCH2, NDUFAF4, PAX1, RBBP8, OTX2, NKX2-1, RBM8A, NDUFA11, OPA3, PITX2, PGM3, MT-CO3, NDUFS1, NSDHL, NPHP1, NOG, NHP2, RIPK4, OFD1, NDUFS3, MKS1, MOCS2, RNF168, MGAT2, RAB3GAP1, PITX1, POU1F1, NT5C2, NDUFA2, PRKDC, ORC6, OSTM1, MYO5B, PROP1, PIEZO2, POC1A, PKLR, PHF6, PDE11A, RDH11, PSAT1, PQBP1, PEX14, NDUFB9, NOTCH1, ORC4, PDE4D, PDGFB, RET, RAB40AL, NPR2, NPHS1, NDUFAF5, NLRP3, MYH8, PSMC3IP, PDGFRB, NDN, MLYCD, MKKS, NDUFS6, RAB3GAP2, PCCA, PNPLA1, PEX7, RIN2, PEX6, PLEC, PGK1, MECP2, NF1, NDUFAF6, PLOD2, NPHP4, MLXIPL, NIPAL4, NDUFAF3, NDE1, PNKP, MMP9, MPZ, PTHLH, MKRN3, PDE6D, NRAS, RBM10, OGDH, NODAL, PCCB, RAI1, RBCK1, MT-CO1, NDUFV2, NDUFAF1, PEX5, RAB23, NFIX, MT-ND1, NALCN, PIK3CA, POLR3A, PIGL, NKX2-6, PPIB, MOCS1, POMC, PHKA2, POLE, PTF1A, MGP, PAX6, OCRL, PHKB, RIT1, PHGDH, RFT1, PSMB8, PDX1, PAX8, PUS1, MPL, PEX19, NR0B1, MED12, NBN, NDUFAF2, PEX11B, RAB33B, MTFMT, NDUFB3, NR5A1, NDUFS8, OBSL1, PTH1R, MYCN, PRPS1, NIN, MESP2, NIPBL, NKX3-2, PGM1, PLOD3, RARB, NEU1, PLP1, PDE3A, PNPT1, RAF1, PSPH, PHOX2B, PHEX

Column: Table1.DOCX-0-RNF213
Caption: Click here for additional data file
Genes (246): TSPYL1, STAT3, SECISBP2, SLC5A5, TFAP2A, ROR2, SRCAP, SIL1, SDHD, TRAPPC11, SERPINH1, SMARCAL1, TP53, TBX22, RPL15, RPL26, RPS26, SDHC, SMARCA4, SDCCAG8, TECPR2, TBC1D20, STAC3, SMC3, SLC12A1, TTI2, STEAP3, UBR1, SLC10A2, WT1, SPINK5, STS, SMAD4, RUNX2, SLC39A4, TRPS1, RPL11, SLC26A3, RPS7, VDR, SPINT2, SATB2, SKIC2, SALL1, USP9X, TBX1, TMEM165, SLC37A4, WNT1, TSHB, TTC8, TPM2, CCN6, WWOX, SEC23A, TREX1, TMEM237, TCTN3, WRN, ZNF81, SEMA3E, SAR1B, RPL5, TP63, TMEM216, TPO, WDR19, ZEB2, TBX15, SMARCA2, TRPV4, SLC4A4, WNT5A, ZDHHC15, SHROOM4, SNAI2, SPR, SLC34A1, RPL35A, SALL4, WFS1, SMARCB1, SLC4A1, SLC5A2, STT3B, WDPCP, RTTN, STK11, SHOX, VPS13B, TWIST1, TBX5, TNFRSF11B, SLC17A5, YARS2, ZBTB16, WRAP53, TSHR, STING1, SETBP1, WDR81, SMC1A, SURF1, SMPD1, TRAPPC2, RPS29, DYNC2I2, SLC19A2, THRB, TBCE, WDR62, TNFSF11, TTC21B, SHH, SLC35C1, ZFPM2, SIX6, SKIC3, RPS24, RYR1, SC5D, TGFB3, SLC7A7, SP7, STX16, RPGRIP1L, SFXN4, TSFM, UROS, SELENON, TAB2, USB1, VPS53, ZFP57, ZBTB20, SF3B4, DYNC2I1, TGDS, RPS17, WDR35, SMOC1, TBX3, WDR73, SPRTN, STRA6, TUBB4A, NSD2, SDHB, TINF2, RTEL1, STAT1, SCN9A, TNNI2, VLDLR, SGCE, SOX9, TAT, TNNT3, ZC4H2, UFD1, TBX6, SLC35D1, ZMYND11, SUCLA2, ZBTB24, SUMF1, STIL, STIM1, TUBGCP6, RPS10, SCRIB, ZNF335, TERT, SCN4A, WNT7A, TG, TACO1, TRNT1, RNF216, SLC26A2, STAT5B, SLC2A2, TRMT10A, SLC39A13, TRH, SAT1, SPART, TNFRSF11A, SLC6A19, SH3PXD2B, TMCO1, SNRPN, UROD, SLC34A3, TXNL4A, SERPINF1, SBDS, SMS, SLC6A8, VPS13A, SLC29A3, UQCC3, RPS19, SCO1, SDHAF1, SOX11, ZNF592, SOST, RSPH9, SUCLG1, TRIM32, ZBTB18, ZMPSTE24, ZNF674, ROGDI, SHOC2, XYLT1, UCP3, TGM1, SRY, RPS6KA3, RSPH4A, STAMBP, TGFB1, TRIM37, SDHA, SOX3, SMARCE1, SLC20A2, SNAP29, UROC1, SNRPB, TTC7A, SIM1, SLC16A1, SOS1, THRA, SPTA1, SLC25A13, UQCC2, SOX2, TMEM70, TRIP11, SLX4, SLC26A4, TMEM67

Column: Table1.DOCX-1-Gene_Name
Caption: Click here for additional data file
Genes (7): MASP1, ERCC8, VPS13A, SLC2A2, CUL7, ACAN, STEAP3

Column: Table1.DOCX-2-GeneID
Caption: Click here for additional data file
Genes (315): ASIC2, UTP6, ZNF653, BMS1, FSCN2, KIF24, PIGK, SLC11A1, DNHD1, RFXANK, C6orf132, ARID4B, PALB2, TANK, APC2, ANKS1A, SRRM1, CKMT1A, ERCC8, CDH23, GSE1, SEMA3G, GAS2L3, HIC1, MGA, ANKLE2, TNFRSF9, CCDC38, CLRN2, RNF31, FCRL3, DMD, SNTG1, RALY, BCAR1, DDX52, IREB2, PCDHB14, ITLN1, SLC24A4, MCM8, TSC2, KEL, TDG, TTC23L, DDOST, TRIML1, RIPOR3, ADAMTSL3, CPAMD8, ROPN1L, RNF139, SLC18A1, IQCN, UBR4, DQX1, FHOD3, TTN, VWF, GBE1, ERN2, GLP2R, MIPEP, PGLS, ADAM21, PLCH2, PPIE, DOP1A, KIF25, HAT1, ARMC2, GBA1, APBB1IP, ZNF416, PDZD7, MUC4, DLEC1, WHRN, TGM6, ZNF106, CALHM3, SCPEP1, PTPRR, CLASP2, LAT, TFR2, FAT1, EIF4G1, SPTBN2, VWA3B, ACAN, ANKRD12, NUMA1, FAT3, SYNE1, BRD8, CD109, TRABD2A, TUBA8, MACF1, RHAG, LRRC43, TICRR, TBC1D8, MYOM3, EPM2AIP1, FNBP4, NSMAF, CLCA2, AKAP12, CAMK4, PFKFB4, FPR3, TYK2, LENG8, SLC6A6, SSH1, STEAP3, SLC2A2, C1QTNF8, LRIG3, ARMC6, COL4A5, SYNE2, KAT2B, SLC27A1, TPI1, LRP1, CYB561D2, GCN1, AZIN1, TCF4, KLK7, SERPINB9, LPAR5, CELSR2, DYNC1H1, KDM5B, TCF7L1, ERCC4, OR52N1, ABCC3, NEFH, SNED1, MYO1E, TIGD6, CALCOCO1, OBSCN, HECTD1, TNNI3, LRRC28, FAM110C, KLRF2, DGKH, NOXA1, PPP1R26, TAS2R14, KRTAP4-3, RIMS1, MAGEA4, TRAT1, GJA10, TFF2, LRRC55, TAS2R30, B3GALNT1, ADCK2, SCN11A, NCOA4, TRPM7, KBTBD11, EIF4G3, AKT1S1, TRHDE, GZMA, KCTD12, TRIOBP, TRPM3, MEAK7, MAP1A, PBXIP1, BRD10, LRRC71, PRAG1, STAT5A, CASP8AP2, F11, ZNF528, ZNF440, RSPO3, ZNF254, SART1, USP6, CLTCL1, FKBP5, ADAMTS7, CLPTM1, PLPPR3, NFKB1, HK1, MASP1, SMCP, PRR14L, DNMBP, CENPC, TRPM2, PRB4, MRPL55, WNT10A, ADD3, PDGFRL, ARHGAP20, VPS13A, FLG, OR2L8, PRIM2, DDX11, UNC45B, PLAAT1, NACA, HLX, FRMD6, CEP295, GPX4, SVIL, SLC7A4, MRGPRF, CPLANE1, PIH1D1, OR2V2, PTPN23, KYNU, PIEZO1, JAK3, SLFN12, ABCG5, MYLK4, ZNF142, TAS2R19, MUC16, LAMB3, QTMAN, MYH2, ETFDH, SYT13, LIX1, RP1L1, LCT, LIPT1, SPHKAP, SP1, MUC5B, MOSPD3, SLC1A2, CNTN4, THOP1, EXPH5, PSPH, FILIP1, EPHA4, HDAC7, SNRNP70, ERI2, FOXS1, XDH, AIFM3, MUC6, PPFIA1, PPP2R2B, FZD3, GIMAP7, SNX18, ZNF414, COL20A1, PTBP1, STK36, PSMD10, CLHC1, LRIT3, SMG1, TAAR1, UBQLN3, AXL, SLC26A9, TUB, CIMIP2B, SPMIP7, MYL10, LAX1, C2CD4D, MEFV, MFSD6L, EDEM1, CUL7, CASP14, SGSH, LRRC75B, HMCN1, CHUK, MAP4K3, MCC, HERC4, CARMIL2, TMEM191C, OR4F15, DCDC2B, WDR6, RPS6KB1, MROH5, TOPORS, KLK14, PRRC2C, ERMAP, GLI4, DNMT3B
